Paper: PMC11791949
Source: Rummagene, which extracts columns of genes from supplementary tables. Genes are given as human symbols even where the study used another organism, and not in the table's order.

Column: ADVS-12-2407398-s001.docx-3-pg_mL; ADVS-12-2407398-s001.docx-9-pg_mL
Genes (10): IL17F, IL22, IL5, IL9, IL10, IL6, IL2, IL4, IL17A, IL13
